Source: Rummagene, which extracts columns of genes from supplementary tables. Genes are given as human symbols even where the study used another organism, and not in the table's order.

Genes (236): EBP, GSG1L, PTGIS, KLF16, GID4, C11orf68, ARK2N, ZNF324B, LMAN1L, PDK2, JOSD1, PRR36, ZNF493, CACNG2, ABHD8, MAPK3, DHDH, FBXL16, TMEM266, TMEM185A, PLD3, ARMCX5, L3MBTL1, KCNS1, MCHR1, PIP4K2C, SNN, GABARAPL1, CBX4, MLLT1, CANT1, CCNF, CYGB, MUC6, PCDH8, CCR10, WDR44, PHKB, NACC1, TOM1, ICAM5, ANKRD24, ASB2, UTY, KCNC3, ATP6AP1, EEF2K, USP22, FNDC3A, EFTUD2, EPS15L1, CBX6, GEMIN4, PROSER3, PDK3, KISS1R, TOX4, AP3B2, PRPH, CTXN1, MAP1A, DESI1, VAPA, AVP, SEPTIN5, GRIA3, CLDN6, GRIN2A, INTS6, RAPGEFL1, NMT1, LDOC1, CIPC, GALR3, ARMC7, NOVA1, TAMALIN, PVALEF, SCAF1, SNURF, CKMT1B, TMX4, DUSP3, ZNF628, SLC25A17, USP27X, COQ6, HSPH1, GTSE1, HSP90B1, TBC1D24, SHF, PRDM15, AP3D1, LRRC4B, ZNF174, USP31, RHNO1, PNPO, PPP1R37, PABPC1L2B, RBFA, GMPR2, ARMH4, JAG2, MTCL1, ARNT2, MRM3, LIAT1, AMN, SLC9A5, ARSL, SYAP1, ACTR6, SAMD10, SLC27A2, FAM222B, NALF1, CNTN5, LOC122526780, RNF215, RAD23A, STRN3, FRY, CLCN7, TAFA5, AP2B1, SLC2A14, ZNF839, LSM14B, PANK2, PGAM5, GIT1, SLC26A11, GNB1L, TGFBR3L, NLE1, RNF43, CHP1, CEMIP, GRB2, TRHDE, FANCF, LRRC36, FGF13, ERICH6B, ZNF28, ZNF181, KRT8, MPZL3, KLC2, MIS18A, RNF152, MAGEL2, SLC30A4, KCTD14, JPT1, TUBG1, ZNF287, VSTM2L, KCNB1, CKMT1A, RBP5, XRCC1, SERPIND1, PRMT1, TMPRSS9, SHANK3, ZSCAN5B, NIPA2, GLOD4, TMC2, MMD, ARK2C, PDGFD, SCRT2, SLC8A2, CHRNA4, NUP88, SLC25A41, ST13, GALR2, PITPNM3, MESP1, FITM2, ST8SIA3, GALNT16, SLC23A2, RNF112, ZNF682, PCSK2, MAPK8IP2, MTRFR, DYM, CLIP3, SUMO3, KCNG2, TSGA10IP, WFDC2, SLC7A1, ITFG2, VAPB, CCDC91, CDK17, DEGS2, DGCR6, UTP4, EIF2S3B, CARMIL2, KLF5, MAGIX, TBC1D8B, GOLGA8H, ATL1, ST8SIA5, CREB3L3, PKP2, ZFP92, CUX2, CLSTN3, MBD1, GARIN5A, DHX40, RTL8C, VRK1, TENM4, NRSN2, APC2, STK35, IQSEC3, SLC7A8, SLC9A7, PFAS, CACNA1A, ADARB1, MBD2
Column: elife-70779-fig8-data2.xlsx-Raw_enrichment_results-Unnamed_908
Caption: of the adjusted p-value of each term. See also Figure 8—source data 1 and **Figure 8—source data 2**  Enrichment results of the genes in the consensus module (colored ‘turquoise’)

Genes (233): ACOT8, MANSC1, PCBP3, TSPAN9, ZNF30, CSNK1G2, GLOD4, TIMM22, SLC35E1, KRT18, PARD6A, SLX9, PPIP5K1, MESP2, SVIP, CCDC106, PDYN, ANO4, TMTC1, CDR2, PACSIN2, KL, SYP, RNF24, UCHL3, AP4S1, HSD11B2, ZNF208, ZNF213, ARVCF, MRM3, SEC14L4, RALBP1, TGM1, SLC35A2, ZSCAN5A, TGFBR3L, CACNA1A, CBARP, BRAP, LINGO3, SLC16A8, ARSF, GPRASP2, LIPG, NDN, SLC66A2, SLC2A3, ANKLE2, TMEM272, JPT1, BCL11B, CLTCL1, HDHD2, IRGQ, N4BP1, HSFX1, ST8SIA5, NRIP2, ENDOV, PLCB1, NOG, CBX6, GABPB1, CPLX3, TLNRD1, SLITRK4, ACBD4, CHRNA7, ZNF468, SBK1, ADNP2, RPAIN, SHANK1, SHANK3, EIF2S3B, LONP2, PABPC1L2A, WDR76, PPP1R3E, TXNDC11, ATP6V0C, VPS53, NEDD4L, SLC25A41, B4GALT5, ATF7IP2, UBL4A, SLC25A23, RANGRF, GGNBP2, EVPL, MFSD11, RNF157, ERC1, TEDC2, AKAP10, COCH, BFSP1, CORO6, ZGLP1, KIRREL2, ZNF335, MYO5B, APAF1, CLSTN3, PRMT1, NIN, ATP2B3, SIAH3, LIG4, TOLLIP, GDAP1L1, TSGA10IP, SBNO1, ST13, NOP56, TMEM25, PPM1E, SNAPC2, MPP3, PLK5, KIF21A, EIF1AD, TRPC6, STRC, GNAS, ARK2C, TNFRSF11A, SLC2A14, DDX24, TRIB3, B3GLCT, TAFA5, GNAL, CNIH2, ATXN7L3B, GNG7, NAPA, ANKRD42, GRIA4, SAMD14, CEMIP, OLFM4, EARS2, CBX7, CDK16, RIMS4, SNAP29, EXOSC6, TBC1D16, ACR, CTXN2, ZNF597, GABRB3, DACT1, NR4A1, CDS2, SMIM10L2B, NKRF, ZNF382, L3MBTL2, MAPK8IP3, NUDT14, HIPK4, ARHGEF25, LBHD2, TRAF3, PTRH2, HOMER2, RTL10, KCNQ2, BLOC1S3, LIN52, WARS1, ELAVL1, URB1, RBFOX3, KPNA3, CPT1C, REM2, DNAAF9, NFE2L1, ASPDH, TUBGCP5, ZNF714, ZDHHC22, MED31, XIAP, ANKS1B, ZNF324, SLC37A1, GLT8D2, LRRC4B, ZNF48, DCC, LIN7B, GNG13, GGA3, HEXIM1, SLC39A9, RASD2, ARHGDIA, SPATS2, PPP1R16B, ANKRD24, ZSWIM4, SLC30A4, DDA1, TCEA2, KCNJ12, RTF1, IER2, ALG8, ATP6AP2, ATP6V0D1, SHD, MYO15A, CCDC144A, PEAK1, ALG12, TUBG2, WDR44, NUDT10, RBBP7, WIPF2, KIAA0753, PVALB, FLOT2, SPATA2, UBL3, CNTNAP1, SS18L1
Column: elife-70779-fig8-data2.xlsx-Raw_enrichment_results-Unnamed_909
Caption: of the adjusted p-value of each term. See also Figure 8—source data 1 and **Figure 8—source data 2**  Enrichment results of the genes in the consensus module (colored ‘turquoise’)

Genes (233): TIMM22, MPPE1, WDR25, PPP1R9B, NOS2, HAS1, HEXIM1, ZCCHC12, GRP, BRSK2, USP22, GNB1L, SEPTIN6, BORCS5, ZNF91, KCNH3, PCDH20, EIF5, FOXRED2, YWHAB, CDH7, OPRL1, CPT1C, RS1, B4GAT1, SACK1D, ZNF263, PIM2, LINGO1, CKMT1A, TTPAL, ANKEF1, KCNC2, CARMIL2, IRS2, STS, AARS1, CACNA1A, TRIM37, MBD2, SYNJ1, SORD, RAB40A, LSM14B, PTPRA, DCTN5, RANGAP1, BTBD1, EFNA2, GFOD2, SULT1A1, CYP46A1, MAGEL2, KLK10, TBC1D24, CTIF, MYO5B, KRT81, OR7D2, CBX7, HAP1, SLC2A3, LYSMD2, HRH3, LMO7, ANKS1B, HTR2A, BTBD2, MED26, PTGES3L, SHD, CBX8, ZBTB45, STK35, GEMIN4, TANGO2, COL6A1, TMEM184B, CCDC34, TMEM185A, PNCK, KAT14, KCTD17, SGSH, DAAM1, FRY, FAHD1, FOXJ2, KATNAL1, ALG12, ZNF829, PRR4, PLCXD1, MARK4, SCG5, PKNOX1, TTLL1, DHRS11, SYNDIG1L, G6PD, AP2A1, MBD1, ZNF689, PALM3, SYNGR1, ZC3H7A, SNURF, DDX55, GGA3, SLC2A14, NBEA, DIRAS1, IFT38, ARCN1, SHANK1, ATRN, ZNF845, ULK3, CST6, CRB3, CASK, SMARCA1, TMPRSS9, L3MBTL2, LRFN3, DHRS13, LTK, SRXN1, GTPBP3, BTBD6, ADRA1D, C17orf100, TMEM143, NPTX1, TRMT6, MRM3, PITPNM3, TLNRD1, RNASEH2B, SLC2A13, ABHD12B, DUT, RHNO1, MPHOSPH8, SLC12A5, GALR2, HECTD4, MAFG, PLEKHD1, PRMT5, NUDT11, RBFA, ZNF470, HS3ST2, LTBP4, NOP9, SLC22A17, ARVCF, MSANTD4, ATP7B, TXNRD1, FDX2, NAP1L2, ALKBH5, MEX3B, AMN, SLC12A1, PPP4R4, DGKE, UBE2Z, INPP5J, FBXL14, ADARB1, BLTP3B, MGAT5B, ZSWIM3, DENND5B, NDEL1, MPP2, PDPK1, GNPTAB, GRB2, GABRQ, GABRA5, NAPG, LYPD5, AFF2, ATP6V0D1, SPATA2, ZC3H7B, N4BP1, CBLN1, BECN1, EPN1, STRN3, ZNF493, RNF152, USP35, ZSWIM4, FSD1, SYTL2, C2CD4C, CKMT1B, CEP126, SNAPC2, SPRYD3, MOV10L1, BCAS4, SYNE4, TEKT5, CTXN1, EIF1AD, LOC122526780, NGB, PRPSAP1, PPP1R3F, PLD6, STMN3, REXO1, PRMT8, INSM2, HDHD2, GDPGP1, P2RX6, USP11, SMIM10L2A, C19orf73, CA4, CACNA1H, ABR, HEXIM2, ACR, SLC6A4
Column: elife-70779-fig8-data2.xlsx-Raw_enrichment_results-Unnamed_910
Caption: of the adjusted p-value of each term. See also Figure 8—source data 1 and **Figure 8—source data 2**  Enrichment results of the genes in the consensus module (colored ‘turquoise’)

Genes (232): ZCCHC3, UBE2I, SS18L1, PDE4A, DYM, ZNF335, SLC9A6, ZNF667, GDPD1, CCDC177, IDH3A, EIF3C, GSPT2, ZNF41, CCDC92, ZG16B, GNPTAB, TENM4, GALR2, TNFRSF11A, KCNJ4, SLC26A11, SCRT2, STARD5, ZNF774, TOP1, DKC1, SLC12A6, HEATR3, IL17RA, BAIAP2, TMOD2, NLK, CHP2, KBTBD3, CHIC1, ASMTL, CST6, PANX2, PKIG, STEEP1, DNAJC5, CTCF, MYCBP2, RBBP9, UBE2O, ADNP, ME3, ZNF615, SACK1G, FOXJ2, MYADML2, ZSWIM4, MED31, FNDC3A, UNC13A, CLIP3, TOX3, TANGO2, SMIM17, TUNAR, GABRB3, ZNF554, PGS1, BEGAIN, EVPL, ALG11, NDN, PRPF40B, CFAP119, EDC4, PDHA1, PARPBP, MOV10L1, RUNDC1, SEZ6, DESI1, KCNE2, MAGED4B, GID8, DUT, NTHL1, NYNRIN, OCRL, SHROOM2, ASMT, TMX4, TUBB4A, DUOX2, GLOD4, XYLT2, RAB27B, NF1, SHC2, CDH24, SYNGR4, KL, PTPRA, GNRH2, EML1, ISM1, KCTD17, CBX4, TRIM9, ERCC2, GAL3ST3, CKMT1A, RALGAPA1, FLCN, TM6SF1, RTN4R, RAB9B, ADISSP, TOMM34, CTIF, UPF3B, METTL15, AFG3L2, ELAVL1, ATF5, TMX3, CRIP2, PRMT1, RSL1D1, EARS2, AP1G2, WDR76, AP4S1, ST3GAL2, FSD1, NUMBL, MBD2, ADNP2, AKAP1, RNF157, FMNL1, COPS2, MOB2, TIGD7, RPH3A, DDX6, LSM12, SYNE4, GABRG3, MBOAT7, PARP11, ZNF559-ZNF177, OSBPL8, B4GALNT1, PCBP3, LRRK2, CDK16, ZNF681, KLF16, MCAT, MRM1, NSDHL, SLC2A3, IGLON5, BAG5, GNAL, HSPH1, APC2, AP2A1, BIRC2, MPND, CREBL2, PTGES3L, LBHD2, JKAMP, MANSC1, BLTP3B, CLEC16A, TSPAN9, MYH10, SSTR3, BCAS3, AREL1, PDZD4, TMEM191C, SULF2, CRK, PSPC1, MGAT3, TMED8, DCLK1, KLK5, NLRC3, PRNP, LOC102724594, RPP25, AP3D1, SLC29A2, ATP6V0C, BCAS4, GNG7, LRTM2, HEXIM2, KCNJ12, INTS6, MC4R, ZNF675, RPAP1, KRT8, IDS, CTXN1, DLG4, FAM90A1, EFL1, HSFX1, PARD6A, DPF1, AMN1, ZNF222, EID3, PHOSPHO1, UBOX5, U2AF1, PRKACA, RANGAP1, ARHGEF7, SYNGR1, MBD1, IGFBP6, LIPG, KIAA0753, ACLY, RTL10, SIN3B, KLHL1, OTUD5, EIF4ENIF1
Column: elife-70779-fig8-data2.xlsx-Raw_enrichment_results-Unnamed_911
Caption: of the adjusted p-value of each term. See also Figure 8—source data 1 and **Figure 8—source data 2**  Enrichment results of the genes in the consensus module (colored ‘turquoise’)

Genes (230): SAMD15, UBFD1, BRMS1L, DLK1, MPP1, SLC23A2, NT5DC3, ENDOV, TRAP1, B9D1, KLHL22, MYO5B, NAALAD2, SREBF2, RAB26, GPR19, ST8SIA3, KLK10, KCNB1, CLCN4, ZNF726, CEP76, CSNK1G2, ELAVL1, TIMP2, GAL3ST3, POLR1G, NRIP1, LIPG, PALM3, LDOC1, CPEB1, FBXL19, LRRC37B, ZNF223, RNF157, PTPRT, MAP3K14, ARL4D, SRP54, EPN3, SCAMP5, CDH7, YBX2, CARMIL2, M6PR, MED9, MAP1S, PDGFD, FMNL1, FSCN2, KRT18, STXBP6, ADSL, SYN1, ZNF835, BICD1, CKAP2, PPM1E, AP5S1, GPR173, TOX3, NOTUM, SYT1, TBC1D16, DBP, MADCAM1, ZNF610, ALKBH6, C17orf100, PDPK1, TMEM97, HRH3, G6PC3, FOXJ2, DOK6, DTX1, GIT1, ADNP, TRIM69, SH3KBP1, PCNT, RNF152, NBEA, FASTKD5, NPAS4, SHROOM2, ANKRD42, B9D2, DIRAS1, BOLA2, ZNF681, NOPCHAP1, CHRNA4, ZNF473, SLC8A3, TXNDC16, AASDHPPT, L1CAM, TEX29, ZNF74, RLIM, NKRF, BORCS5, DENND6B, SPINT2, TP53RK, DNAJA4, ADGRL1, CCND2, RACGAP1, GALK2, KCNA4, TTLL12, UPK2, ELFN2, YPEL2, LPCAT4, RILP, ZCCHC18, CDKN2D, KPNA3, ZNF562, COPS2, ZSCAN2, METTL2A, FAM90A1, YPEL1, TMEM121B, DCC, LEO1, ZNF529, RMI2, PPP1R13B, VSIG10L, JSRP1, RRP1B, MOCS3, PRKCB, XPNPEP2, KCND1, CNTN1, C14orf132, OCEL1, CYGB, ZFP28, GABRB3, PARPBP, OBI1, PRMT8, PRRG3, ATF5, GFOD2, NOS2, ESRRB, RCCD1, FAM110A, RTN1, ARSL, SF3B2, PLK5, ZNF556, DACH1, IL34, MARCHF9, MRM3, GALR2, AFG2B, ACTR6, USP11, PNMA6A, ATP7B, WDR76, ACACA, SKA3, EIF5, JOSD1, BAIAP3, SOHLH2, LZTS3, ZNF385C, CES5A, MCOLN1, DNAAF9, DUSP8, OR2C1, JPH4, TEDC1, TRIB3, KCNS1, ENTREP2, VPS39, UBXN6, MEI1, CACNA1C, SLC43A2, PPP1R3E, CHAF1B, TMEM255A, GSPT1, ADAMTS10, MAGED1, ARVCF, MYG1, MED31, SPOP, MIEF1, RCVRN, C2CD4C, WDR7, PLCB1, NDUFAF5, GABRA5, RUNDC1, PISD, MEX3B, B3GLCT, FLYWCH1, TNFSF9, TMEM185A, SEC23B, DEGS2, LILRB5, COL6A1, PRPSAP1, ESRP2, ZNF512B, ZC3H7B, CPT1C, KCNK15
Column: elife-70779-fig8-data2.xlsx-Raw_enrichment_results-Unnamed_912
Caption: of the adjusted p-value of each term. See also Figure 8—source data 1 and **Figure 8—source data 2**  Enrichment results of the genes in the consensus module (colored ‘turquoise’)

Genes (229): FAM90A1, CASKIN1, NOVA1, DLG2, INSM2, CYP27B1, ZNF174, RELCH, GABRA5, TIGAR, ELK1, ARHGAP36, TANGO2, MOCS3, SCARF2, REXO1, TEF, GPR137C, EIF1AX, SLC6A4, CACNG3, PIGT, TADA2A, DHX40, GALK2, TGFBR3L, SIM2, PI4KA, GNAO1, SEH1L, PARP11, GUCY1A2, AKAP10, FTCD, CCNA1, NDFIP2, MYO5B, VSIG10L, NAA20, SLC37A4, RADX, ZNF317, BTBD2, CARM1, STS, RILP, TDRD9, ASIC1, MAB21L1, ATP9A, SNN, ZNF726, LINGO3, CACNA1I, GJD2, ZNF592, CLIP3, ZNF106, RAI1, C1GALT1C1, SF3B2, KRTAP5-1, DLEU7, ZNF57, ALG11, SEMA6B, CA10, VSTM2B, SRSF6, GABARAPL1, PEG3, PACS1, PRC1, HSP90AA1, M6PR, SLC30A4, SEC23A, HSP90B1, VAC14, ATP1A3, TRMT61A, GID8, ASGR1, TIMM22, NEXMIF, RAC3, PRKACA, RPGRIP1L, FBXO22, ZNF470, SOX1, FAM117A, CDKN1B, ZNF610, SORD, CHORDC1, DNAAF9, BABAM1, LENG9, CATSPERG, PRR36, GABRG3, CSNK2A1, EFL1, ATP2B3, MBD2, ADRA1D, LIN7A, RSPO4, TNFRSF13C, ADAM21, DHRS2, ADISSP, RTL1, CPAP, IRF2BPL, IGF1, CANT1, ZNF585A, DUSP3, ZNF28, HDAC5, USP25, NSMCE3, CREBL2, NPTX1, NEDD4L, KCNQ2, GDI1, ARHGDIA, KCNN1, MCHR1, KL, CA11, CRHR1, BRI3BP, TSPYL2, C12orf75, SEPTIN6, PTGIS, GRIA4, CD99L2, PLA2G15, NIPA2, ATF5, MSL3, TMEM97, UNKL, AKAP8, ADCY9, HCN2, FOSB, FKBP4, CD226, DDRGK1, PDXK, NEURL4, GABPB1, TLK2, NPIPB12, EDC4, PRPSAP1, PRR14L, MZT1, PIN1, ALKBH1, SKA1, AP3B2, ZG16B, CDS2, CHRNA5, ST8SIA3, DDX54, DCTN5, DNM1L, SAMD10, NBR1, TRIM69, SGSH, RAB39B, KCNH4, ADAMTS10, STX1B, RHBDL3, RNF157, NPTXR, DLG4, GABRQ, PDXP, IL17RA, RPA1, KCNB1, PPHLN1, TUBA8, PAK5, MACROD2, ZNF235, GNPTAB, MAPK6, ZNF41, JMJD6, KREMEN2, MAGED4B, SLC1A6, TRIM37, TMX3, SHISA9, GSKIP, ARL14EP, CALCOCO1, SIX4, YWHAB, MPPED1, SPRYD3, SBF1, VMA12, SCO1, THOP1, SHC2, SUGT1, SREBF2, GRIPAP1, WARS1, KCNC3, SLC22A17, AFF2, PELI3, MAPK1, PARD6A
Column: elife-70779-fig8-data2.xlsx-Raw_enrichment_results-Unnamed_913
Caption: of the adjusted p-value of each term. See also Figure 8—source data 1 and **Figure 8—source data 2**  Enrichment results of the genes in the consensus module (colored ‘turquoise’)

Genes (230): YARS2, DLG4, CTXN2, USP22, RAB3A, TOMM34, MAPK8IP2, TCEA2, F7, ZNF57, MRTFB, ACOT8, CKAP2, BAG5, SRXN1, ST13, ZNF839, SNAPC2, HCN2, ENTREP2, CLCN4, CCND2, BCL2L10, ME3, FRMPD4, ELK1, ASPDH, HYOU1, GOLGA8H, FAM156A, DRG2, C19orf12, HOMER2, GATD3, EEF1A2, STK26, NEDD4L, UBL4A, BAIAP2, TNFRSF13C, DMXL2, YIPF2, DCLK1, CDKN1B, RALGAPA1, TMEM74B, AMFR, ZNF468, VMA12, RTTN, FGD1, CALB2, ST8SIA3, YBX2, PPFIA2, SHFL, ATP6V0A1, ZNF649, TXNRD1, NBEA, ADGRL1, CCDC188, APP, DUOX2, KLHL34, ASPG, SLC27A2, ZNF749, SMARCD1, PCNT, VSTM5, ZNF845, RTN4RL1, WIZ, FERRY3, ZNF77, ZNF597, ZNF473, TFE3, TGFBR3L, TUBGCP5, RTN2, FAM234B, RNASEH2B, CARMIL3, SLC26A11, PRICKLE1, NF1, MLST8, CPEB1, POLRMT, CFAP61, ZNF559-ZNF177, GNPNAT1, PNMA6A, COX11, HSP90AA1, PNPLA5, ZNF426, MAP2K4, MAFG, SHANK3, TMX4, KCNQ2, CBX5, GABARAPL1, MEIS2, MSANTD4, MPP2, VRK1, KLHL22, METTL1, CLTC, TXNDC11, RBFOX3, ZNF574, ADSL, PRSS8, UPF3B, CD99L2, AP3D1, STRN3, ABR, NUAK1, SLC25A15, CHRNA3, CDC25B, GRIA3, TMEM191B, NT5DC3, FLRT2, GCAT, GABRG3, CIPC, ATP8A2, TRAPPC6B, ALPK3, PACS1, RITA1, AKAP8, KREMEN2, CNMD, KLF16, SNAP29, FTO, GTPBP3, DCC, SMIM45, AP1G2, PRH1, GDPD1, TIPE1, TTC3, DNAAF9, CYB561, ZNF875, GGN, DNAJC24, GNAZ, ZFP64, FLRT3, PKMYT1, CLCN7, IFITM10, TNK1, ZKSCAN2, RNF128, PARPBP, VPS33B, SMIM17, HROB, ZNF233, CYGB, KAT7, TMPRSS9, PRPSAP1, PNCK, CBX6, PSMD11, PRRT2, KLC2, RNMT, ADAM20, SLC38A6, ADNP, KCNG1, LRRC4B, TMX3, ITFG2, SARM1, GRP, SLITRK1, DUSP14, DOK6, ESRP2, AACS, SPRY3, ZDHHC15, LRRC57, ATRN, CORO7, DEPDC5, DUSP3, DESI1, MBD1, ZNF382, MGAT5B, NRG4, SPPL2C, TK1, GDAP1L1, GABRQ, WDR25, DUS1L, SLC7A6, FUT1, ALKBH8, RPA1, DPP3, GFOD2, PRNP, NLRP2, ANKEF1, IGFBP6, TMEM121B, KLF5, EBP, CHP2, B4GALT5, SORD
Column: elife-70779-fig8-data2.xlsx-Raw_enrichment_results-Unnamed_914
Caption: of the adjusted p-value of each term. See also Figure 8—source data 1 and **Figure 8—source data 2**  Enrichment results of the genes in the consensus module (colored ‘turquoise’)

Genes (229): PRMT7, MAST3, TBC1D25, TK1, GABPB1, ZNF829, POLRMT, MAPK8IP3, ANKRD54, SPRED1, CDC50B, MYG1, AP4S1, LRRC37B, SLC16A8, ATP7B, ZNF213, ATRN, RSL1D1, FASN, GABRQ, ZNF772, ZFP64, KCNS1, KBTBD3, PLCB1, XIAP, WIZ, GPC3, KLK5, PPP1R13B, TMEM179, PCDH8, SHISAL1, PKP2, MAPT, BCR, SLC6A15, TIGAR, SPRED3, MYADML2, ZNF630, APBA2, ZDHHC24, PGS1, UCHL3, PDE4C, NETO1, SEPTIN3, PARN, BRMS1L, RTN4RL1, NEURL4, MED26, ZNF285, TMOD2, CTSD, EEF1A2, ZSWIM3, EIF2S3B, GSG1, CTXN1, PRKCB, ZDHHC22, L1CAM, JPH4, MAGEL2, OPRL1, PLBD2, NT5DC3, CES5A, TLE6, CBX8, SLC23A2, ACE, CDK5R1, BMP4, MAGEE1, PGP, SNAPC2, VPS11, ZNF407, MANSC1, RNF152, GNB5, TMEM97, PIN1, THAP11, PDE1B, NTRK3, MOCS3, ESCO1, MYADM, SREBF2, TSPYL2, RCN1, ATP23, CBX7, SOHLH2, IFT38, SOCS7, GOLGA8H, ADAMTS5, HSP90B1, PKMYT1, DEDD2, PI4KA, KBTBD6, BEGAIN, DNAJA3, YBX2, FBXO33, SCRT2, PTRH2, TSHZ3, TBC1D8B, AFG2B, BFSP1, POLR3B, DCC, ZNF562, PRSS36, DUT, AP3B2, ELMOD1, CHRNA7, TINCR, FGF22, SMIM45, GALR3, CDC25B, PNMA3, TDP1, ITGA3, BCL11B, RTTN, PUS7L, TIMM29, CCDC120, EID3, SLC7A4, TTPAL, TMEM266, G6PD, RAD51AP1, PANX1, POLR2A, HDAC5, SLITRK5, AIRE, PEX26, LHB, CLTCL1, PRPS2, SUGT1, INSM1, TMEM132B, ASMTL, CRK, CSRNP2, SPATA2, HCCS, PEG3, LINGO3, RDH13, NRIP2, PPP2R1A, SLC25A17, PHLPP2, TBC1D3L, ADPRHL1, TRO, NUP93, SLC1A6, PANK2, CYGB, SNAP25, KCNC3, ALKBH5, HAUS2, AP1S2, MXRA7, MAB21L1, CNIH2, CDIPT, TMEM121B, HLF, GNG7, DPH1, ENDOV, MBD2, ANKRD29, ZNF845, PLCXD1, SYN3, PTCHD1, RANGAP1, STMN3, ARHGAP44, CPNE6, ASB16, RTN4R, CDK8, MPP3, SV2B, PDZD4, GRM5, KLC2, DUOX2, COASY, DDX3Y, MYPOP, ANGPTL6, BTBD1, C20orf202, TTC9, CBLN4, PLA2G15, LRRC37A, TRAF3, RHOXF1, HS3ST4, PVALEF, DYRK1A, YPEL2, SARM1, RASGRF1, ZNF570, CSNK1G2
Column: elife-70779-fig8-data2.xlsx-Raw_enrichment_results-Unnamed_915
Caption: of the adjusted p-value of each term. See also Figure 8—source data 1 and **Figure 8—source data 2**  Enrichment results of the genes in the consensus module (colored ‘turquoise’)

Genes (225): SENP3, TMEM184B, NPTX1, SCARF2, CNMD, ALG11, BTBD2, PGS1, RNF24, PEAK1, FSCN2, ENTPD6, PRKCG, MBD2, GPR83, PRPS2, RHNO1, LRRN4, TM6SF1, VMA12, DCUN1D2, CLDN6, PPP1R12C, RAB27B, HSP90B1, SLC43A2, LRFN5, SLC16A7, SEPTIN5, TUBA8, KIF21A, ZNF821, RRP7A, GSPT1, ARL17A, LOC102724594, PTGR3, SYAP1, TDRD12, GABPB1, ZFP64, ZC3H7B, GRIN2B, STMN3, EIF3L, ZNF549, VSIG10L, ZNF229, LMO7, FRMPD3, SLC16A8, RHOT1, LYSMD2, PHLDA2, MNT, SRP54, CLTC, TASP1, TLE5, CARMIL3, ZBTB25, BORCS5, SLC35G6, KAT14, MGRN1, SEZ6L2, ST13, HOMER2, CBX5, RTL6, NOPCHAP1, C1GALT1C1, DPH1, TMED3, RETREG3, MAGIX, PDK2, SMPD3, TTC39C, SERINC3, SLN, AKAP8, ICAM5, ENTREP2, PALM, LEO1, PIK3R2, CTSA, NLRC3, SLC7A6, B4GAT1, ZNF570, GLT8D2, PIN1, SSTR1, SLC2A11, LIN7B, NGB, DIRAS1, CFAP410, TMEM132C, CACNG3, NPIPA2, SEPTIN3, KBTBD7, CEP170B, GLRA2, NOG, HEMK2, B3GALT5, CTSF, JMJD6, GARIN5A, AASDHPPT, TNFRSF11A, CALM1, FOXK2, FAHD1, ATRX, ZNF830, TRIM72, RTL1, DNAJC5, ARSL, WASF3, TCP11L1, ASPG, NOVA2, PCDH20, NDUFA9, CYP46A1, NDN, PIGT, MIEF2, SLC30A4, TMEM191C, SSBP4, KDM8, SMARCA4, TMEM117, SPRING1, LRRC37A2, SHFL, MPP2, DNASE1L1, AMFR, CNIH2, DZIP1, DCAF12L2, CAPN12, UBL4A, TMEM62, RIC8B, TIMP2, PNMA6A, GPR179, FERRY3, SNPH, ACOT9, PIGS, ZNF615, RNPS1, USP51, CHRNA7, CDKN3, ZNF749, TMEM191B, ZNF610, WDR13, EDC4, BCAS4, FAM174B, ZNF793, KCNH6, ELAVL1, FAM110A, TMUB2, SAFB, MESP1, PNMA3, MYO5A, TMEM38A, TSLIG3B, ELAC2, PPP1R1A, DOK5, GNG7, AMN, AP5S1, LARGE1, ASMTL, CHRM5, FTSJ1, NOTUM, KITLG, ZNF263, CA4, SERPIND1, SHF, EPOP, CBX4, POU6F1, SYNGR1, DPAGT1, ZNF526, SLC35D4, IKBKG, CBLN2, HPRT1, HROB, NAALAD2, MANSC1, FGF22, CX3CL1, UNC119, DCAF11, AP1M1, MAP3K9, CTXN1, RAB22A, ADISSP, POLR2A, ISM1, MBOAT7, CCNA1
Column: elife-70779-fig8-data2.xlsx-Raw_enrichment_results-Unnamed_916
Caption: of the adjusted p-value of each term. See also Figure 8—source data 1 and **Figure 8—source data 2**  Enrichment results of the genes in the consensus module (colored ‘turquoise’)

Genes (224): GCH1, PACSIN2, KCNA1, SLC25A15, PDK3, LENG9, DIRAS1, BORCS5, GDI1, SLC30A4, ELAVL1, DNAJC5, GSK3A, COX10, CSTF3, CPNE6, PYGB, MGAT3, G6PD, RILP, DKC1, CREBL2, SLX4, ARVCF, ALDOC, ZNF615, DMXL2, SIN3B, DOC2A, FKBP1A, TEF, SOCS7, PKIG, SLC2A13, CDC25B, KLHL22, MEIOB, AURKA, PABIR2, AKAP5, BAIAP2L2, PNMA6A, EPS15L1, PRDM4, PDE1B, GPR12, RNFT2, ELL, ZNF521, AHSA1, SNAP29, CDH7, VWA8, ARHGDIA, GUCY1A2, DDX28, PTRH2, PAFAH1B1, SHISA9, H4C16, RAD51AP1, ZNF540, TMX3, FZR1, TRAPPC2, ATXN7L3, ZSCAN2, MISP, INSM2, ZNF549, BTBD1, SHFL, PDXDC1, CACNG8, SLC4A8, RRP7A, MACROD2, IGSF5, USP25, SGSM2, SARM1, CCNDBP1, HSP90AA1, ARPP19, TOM1, AP1S2, NSF, NELL2, SEC23A, SLC35F2, GLT8D2, YPEL1, NUDT4, PIWIL4, LRRC28, TCF20, FSIP1, TUBG1, RHBDL3, PPP5C, LINGO1, CIAPIN1, SLC29A2, TASP1, PCDH8, TSPAN9, PYDC1, C2CD2L, ASPDH, PRPS1, CHRM5, GDPGP1, ICAM5, NUDT21, HS6ST3, ADAMTS10, RPS6KA6, SYT5, SLC16A8, RAB3A, MINAR1, IPO4, ADORA2A, ARSF, FAAP24, AHNAK2, AP3D1, GOLGA8H, CANT1, MYCBP2, HSD11B1L, ZNF528, KLHL1, L3MBTL2, ZKSCAN2, RAB27B, TXNRD1, ZNF180, VSTM5, RAB40B, NETO1, UBQLN2, C12orf75, ZFP90, HNRNPL, LBHD2, DGKE, RAD51D, SUMO3, METTL2A, PIP4K2B, MAPK6, FLOT2, CARS1, TIGD7, SMPD3, MOCS3, TMEM191B, SYP, SENP3, CYP24A1, ARSL, DGCR6, MFSD11, GSG1L, PGBD4, GAS6, NUP50, CDKN2D, CCNF, PANK2, LSM12, ESYT1, DCAF4, POLR3F, POLR2A, C19orf73, MDGA2, RBBP7, ADRA1D, SAMD14, GLT1D1, GLYR1, ZFP92, CCDC87, WFDC2, FAAH2, GRIA3, KCNJ4, ZNF416, RPTOR, PAK5, PALM, CTXN2, TAFA2, EML1, SACK1G, RAC3, ZNF335, CCDC47, ARHGAP36, B4GAT1, FXR2, ASB16, RAB3D, CCT8, ZNF213, GALR1, TMEM74B, GABRB3, EBP, GNAS, THOP1, SLC26A11, WIZ, ST8SIA3, GLG1, TTC7B, PCSK1N, ARL17A, TMEM179, SAMD10, UTP14C, TMOD2
Column: elife-70779-fig8-data2.xlsx-Raw_enrichment_results-Unnamed_917
Caption: of the adjusted p-value of each term. See also Figure 8—source data 1 and **Figure 8—source data 2**  Enrichment results of the genes in the consensus module (colored ‘turquoise’)

Genes (221): HS3ST3B1, CHODL, ARHGEF9, ZNF134, PANX1, DHRS11, IKBKG, IL11, RPA1, HINFP, AP1M1, NSF, GABRA5, NPAS4, TBC1D25, LASP1, B9D1, ST13, ZNF843, ACOT8, ZNF263, CSDC2, JOSD1, SYNGR3, ZXDB, AP1S2, SLC66A2, GPATCH1, SLC12A1, UNC119, SPTBN2, DGCR2, CHRNA7, PRMT8, MBOAT7, UNC13C, PCDH20, WDHD1, UPB1, TTLL1, SCEL, ZSCAN29, EPOP, KCTD1, CEP170B, FIGNL2, POLR2C, HS3ST4, ZNF839, DCAF11, RALGAPA1, ZNF592, SSBP4, ZGLP1, CSTF1, CBLN4, MGAT5B, MSL3, DUS1L, TRAPPC6B, TUBG2, TNFRSF11A, FDX2, ZNF512B, EVL, P2RX5, CREBL2, SBK1, ATP2B3, TLCD3B, SLC35E1, CNTN1, CBX8, RUNDC3A, PGBD4, GPR176, TBCD, PVR, PLPPR3, TIAM1, BAIAP2, GINS1, FKBP1A, RIOX1, TRAP1, ZNF711, CCDC120, MRPL42, SESN3, PCSK2, GMPR2, ENDOV, ZFP1, KCNG2, PRDM15, STS, TLK2, KLHDC2, KIAA1549L, TCEA2, RNF41, ZNF174, SLC12A5, LONP1, EID3, WNT3, MAPK1, LEO1, UBL4A, DHRS13, SNAP25, ARNT2, CIC, DUT, WDR7, USP27X, HRK, SPTB, SLC38A1, STK35, RIMBP2, TM6SF1, PRNP, STIM1, AKAP1, PACSIN2, CERS3, DOK6, LANCL3, DGKH, SLC12A6, PTGR3, ZNF556, G6PC3, YWHAB, TMUB2, CA4, C17orf75, ZNF28, ESRP2, ZNF468, ZFP64, REX1BD, NAGPA, SYAP1, ZFP90, PPM1H, WSCD2, PPP1R9B, MYADML2, MPP1, GTSE1, AP5S1, LRRC37A3, RRN3, EIF5, KCNA5, CHAMP1, SIPA1L3, CDKN1B, JSRP1, PLPPR2, DCAF12L2, DNAJA4, NDUFAF5, NDUFA9, TANGO2, SENP3, FAM222B, OGFOD1, PPP1R1A, RTL8B, P2RX6, MFSD12, RPS6KA5, ALKBH1, KCNJ4, NEDD4L, LRRC4B, CALM3, NUAK1, EFNB3, KBTBD6, CDH3, TEDC2, SLC29A2, MNT, SUGT1, DACH1, RASD2, USP12, DDX10, DGCR6, ZNF317, SLC17A7, BCL2L10, TMX3, PNMA6F, TXNRD1, RAP2A, REPS2, PI4KA, ZNF554, JAG2, ZNF774, OCEL1, H2AJ, FXR2, RBBP9, ZIK1, RDH13, RANGAP1, MRTFB, LYSMD2, LRFN1, YIPF2, RBFOX3, ACSL4, SLX9, ELMOD1, EDN3
Column: elife-70779-fig8-data2.xlsx-Raw_enrichment_results-Unnamed_918
Caption: of the adjusted p-value of each term. See also Figure 8—source data 1 and **Figure 8—source data 2**  Enrichment results of the genes in the consensus module (colored ‘turquoise’)

Genes (228): RAB26, BRCC3, ELAVL3, EIF2AK4, GABRG3, NTN4, ABHD8, FLOT2, DESI1, FASN, RRM1, RAP1GAP2, ZNF559-ZNF177, WDR88, SLC35F2, NCAM2, DNAL4, PPM1F, RTL8C, AMN, WBP11, PDE4A, HDAC5, PANK2, PIGS, WARS1, PNCK, METTL2A, TGM1, WDR45, ZNF628, QTGAL, CRABP1, ATXN7L3, TANC2, ZNF57, HAS3, PSMD11, TTLL12, CBX4, TFF3, AHNAK2, EFNB3, FAM234B, FBXO33, WNT3, LPCAT4, EID3, TMOD2, SLC7A6, SLC66A2, MPP1, TIGD7, TBC1D24, NUDT14, ALPK3, IPO4, MAPK3, SYT5, NAP1L3, NPEPPS, NOP56, PRPS2, MMP17, BAG5, PAFAH1B3, TK1, DUT, SPINT2, CBX8, POLR3B, XYLT2, TMEM59L, DACT3, LASP1NB, ALG1, GALR1, PELI3, NUDT11, SEZ6L, PPHLN1, ZNF592, FAM209B, TMX3, TSPOAP1, MED26, TOMM40, NPIPA2, LSM14B, OPRL1, VWA8, BRMS1L, KLHL1, SYAP1, RAE1, DOK6, ZNF551, MLLT1, MEIOC, UBE2L3, ZNF556, R3HDM4, ACOT4, RASL11A, SLC5A2, G6PD, GPR19, NOPCHAP1, PDYN, DOK5, CDH2, RGS9, DPF1, PRMT1, RAB15, NHS, SCG5, MRM1, MZT1, ZNF468, ASB7, SHROOM2, TIMM29, RBFA, PIP5K1C, MACROD2, ZSCAN1, TTC5, AZU1, KCNA1, RNF41, CDH22, WDR13, NPTXR, SNAP29, C11orf87, JOSD1, SHANK1, TRMT61A, ZFP92, FBXO3, ADARB1, CBLN2, OBI1, RNF152, NPIPA5, HUNK, ZNF286A, CS, EPS15L1, CDKL1, SLC47A1, SLC12A6, TIMM50, PIN1, ACVR1B, BAIAP2, TASP1, PVALEF, GPR68, DOK4, KBTBD7, NPAS4, KDM8, TOMM34, PAK3, ARHGEF9, SLC41A2, SAMD10, CCDC188, SEZ6, SLC23A2, CDH3, MAPK6, CEMIP, GPI, RBBP7, AMER1, CCR10, ST8SIA3, RTN4RL1, CNTN5, NOTUM, ADAT1, IPO5, ELL, MYZAP, ZNF597, MYADM, FBXW8, VAMP1, PIP4K2B, TTLL1, UNC45A, PAFAH1B1, COPS2, ABCG4, AMIGO2, AKAP11, RBFOX2, TUBGCP4, CERK, GNB5, FBXO34, NUP93, ZC3H7B, ZSWIM3, CAMKK1, TEF, BFSP1, LINGO3, SEC23B, NANP, OCRL, CHD3, SEL1L, GPR83, CCND2, CLTCL1, SART3, TOP6BL, PCDH8, XK, ADCY9, CDKN2D, SULT1A1, LENG9, DPY19L2
Column: elife-70779-fig8-data2.xlsx-Raw_enrichment_results-Unnamed_919
Caption: of the adjusted p-value of each term. See also Figure 8—source data 1 and **Figure 8—source data 2**  Enrichment results of the genes in the consensus module (colored ‘turquoise’)

Genes (229): GMPR2, CYB561, RUSF1, CAPRIN1, ATL1, TIGAR, ZNF57, LASP1, MCTS2, ATP2B3, YPEL1, HES7, DOK6, SMIM10L2B, PCDH20, DUS1L, TRPC6, VAT1L, TMEM38A, CDS2, VWA8, CHTF8, RAB22A, PRMT7, EPN1, APP, IKBKG, MSL3, RABGGTA, UTP14A, ATP2A3, PPP1R13B, CATSPERG, CARM1, OR2C1, CSDC2, TBC1D22A, RBFA, CHGB, ZC4H2, ZNF181, CDKN1B, NDFIP2, NETO1, FAM133A, CTSA, KCNA5, ANKRD52, JAG2, PCBP3, KLK5, CBX6, KPNB1, AMDHD1, TMLHE, STK24, ATP6V0C, TP53BP1, RIC8B, GIT1, LRP3, POLR3F, SYT12, ULK1, PIANP, BCL2L10, P2RX6, GPHN, HROB, SCML2, TAMALIN, DPH1, RERG, PELI3, DDX10, CBX4, STK35, MAGED4B, RAP1GAP2, KLF5, SHFL, SLC35E1, ATF5, MATK, KICS2, TM2D3, SULF2, GNB1L, CD226, LPIN2, COPS2, RUNDC3A, BRSK1, ZNF653, TTC19, RTN4R, PCSK1N, ZNF689, CACNB1, AURKA, ZNF671, FMN1, LOC102724594, LPCAT4, NPTXR, PRR19, FSCN2, TCEA2, SPINT2, RDH13, ADNP2, PRICKLE1, DDA1, IFT38, DPP3, RPRML, RAE1, TEF, MYO5A, MEI1, ADAM11, NOPCHAP1, CORO1C, TRPC5, TRAPPC2, PCSK2, BRCC3, ARL2BP, CHD3, CACNG7, SEPTIN5, KCNAB3, SSTR1, ARHGAP35, SYTL5, CASKIN1, LRFN5, PIWIL4, ENTREP2, ACACA, ALDOC, FLRT2, MACROD2, ZNF562, WDR25, ENOX1, TLNRD1, CDKN2D, CCDC88C, ALPK3, MPPED1, CANT1, P2RX5, ZNF845, CNTNAP1, KISS1R, DGKH, RBFOX1, ARHGAP20, PARP2, BMERB1, PTPRA, GSG1L, ALDH1A2, DHRS13, SLC37A1, CACNA1G, DNAL4, TMEM106C, DISP2, RCCD1, ZNF280B, GSG1, RNF24, CACNG5, EIF3C, TMPRSS9, KCNS1, MIP, LBHD2, B4GALT6, MCAT, CDK5R1, TLK2, RNF26, KLHL26, NHS, KATNB1, TESC, NTRK3, CFAP61, KCNG2, TANGO6, ZSCAN18, PITPNB, URB1, FLT3, MAGIX, TBC1D16, DTWD1, TNFRSF11A, TRIM37, CLPTM1, GJD2, DYRK1B, CHRNA5, SMARCA4, PNMA1, FGF13, AKAP10, CORO7, HBE1, BTBD6, REX1BD, RBBP7, CSNK1D, NEDD4L, DACH1, NOMO1, PDZD4, ZNF77, BAG5, MED16, FOXRED2, C12orf75, LEO1, SLC35F4, PSPN, SS18L1
Column: elife-70779-fig8-data2.xlsx-Raw_enrichment_results-Unnamed_920
Caption: of the adjusted p-value of each term. See also Figure 8—source data 1 and **Figure 8—source data 2**  Enrichment results of the genes in the consensus module (colored ‘turquoise’)

Genes (226): SERP2, EPS8L1, KLHL33, GTPBP3, PIN1, CRTC1, INSM1, SIK2, RTL10, GRK2, ZNF280B, TADA2A, STARD5, USP2, MED26, UBE2G1, SYS1, PCSK2, USP22, NTRK3, NLRC3, L1CAM, ZNF335, CATSPERG, KCNAB3, AKAP11, R3HDM4, NIN, TRIP11, EIF2S1, POLRMT, PUS1, CDH7, PRKCG, C11orf87, SREBF2, VAMP2, LASP1NB, CHRNA3, ADNP2, SCML2, RBBP9, GPI, SLC6A4, YIPF2, BOLA2, CS, CIAPIN1, GNG7, CFAP119, SLC35A2, CBX7, CDKL5, SYNJ1, CDIN1, CAMKK1, GALK2, FAM156A, PDXDC1, TMLHE, ZFR2, GALC, ICAM5, SGSM2, DPP3, RNF152, RAB39B, KCNC3, SIN3B, SV2B, C12orf75, HAS3, ABTB3, NUAK1, ALOX12B, MTUS2, PKNOX1, GIT2, GAREM1, COX11, TTLL12, CEP126, CORO6, CACNG2, FLOT2, ADRA1D, SLC66A2, TRMT6, ZNF780B, TLE6, PMEPA1, NUDT14, SULT4A1, ARHGDIG, DGKH, NPAS1, AP1S2, ARMH4, SESN3, ZSCAN5B, PTPRO, ZNF587B, GNB5, SGSH, HTR2C, POLR3F, BECN1, TGM1, MBOAT7, FBXO21, GGN, FAM171A2, GNRH2, SLITRK1, CBX6, FOXK2, GLS2, XKR7, MAPK6, CACNG8, SMIM10L2A, FXYD7, HOMER3, PUS7L, XPOT, STXBP6, UTP4, HRH3, AR, SBK1, TDRD9, COL2A1, ACE, PDPK1, SLC25A41, P2RX5, ZNF267, STAC2, MEGF8, PCDH19, CARM1, UBE2S, ADAMTS5, SPRY3, MAP1A, NRIP1, KLK10, DMXL2, KNSTRN, ZNF174, METTL22, GNAZ, SLC7A4, DET1, ZC3H12B, ZDHHC24, FAM234B, UCHL3, REPS2, CYB561, OPRL1, SLC25A14, ARPP19, ABCC1, NMT1, GEMIN7, PNCK, FASN, MLST8, TMEM132E, POLR2E, GRIN2B, CRIP2, PTMS, DNAJA3, FHIP1B, TBKBP1, COL6A1, GNB1L, SCARF2, TMUB2, NR4A1, KREMEN1, SEC23A, CSTF1, CDYL2, LDOC1, PDHX, GNAS, SMG8, GJD2, PRPS2, FERRY3, ELK3, ECSIT, AKAIN1, NSMCE3, TM9SF2, NPTXR, ZNF77, ZNF410, SYP, KLHL1, MZT1, EIF5, USB1, SMPD3, FANCM, RTTN, KCNB1, TSPAN7, PPP1R13B, ARHGDIA, PTGR3, CENPV, TAFA5, KPNB1, RBFOX3, RORA, PGBD4, SPC24, BEGAIN, ZNF324B, VAMP1, DESI1, PSMD12
Column: elife-70779-fig8-data2.xlsx-Raw_enrichment_results-Unnamed_921
Caption: of the adjusted p-value of each term. See also Figure 8—source data 1 and **Figure 8—source data 2**  Enrichment results of the genes in the consensus module (colored ‘turquoise’)

Paper: PMC9005191 (part 86 of 167)
